Paper: PMC10589233
Source: Rummagene, which extracts columns of genes from supplementary tables. Genes are given as human symbols even where the study used another organism, and not in the table's order.

Column: 41467_2023_42070_MOESM4_ESM.xlsx-Figure_1j-Figure_1j
Caption: Source Data
Genes (8): C6, C12orf57, C3, C2, C4A, C5, C7, C9
